Paper: PMC8410909
Source: Rummagene, which extracts columns of genes from supplementary tables. Genes are given as human symbols even where the study used another organism, and not in the table's order.

Column: 42003_2021_2533_MOESM6_ESM.xlsx-De_novo_CNV_in_SSC_and_AGRE-genes
Caption: Methods and Supplementary Note 1 and all detected events are listed in Supplementary Data **4**  Supplementary Data 4
Genes (130): EMID1, GABBR2, CFAP54, USP34, RXFP2, LSM14A, ST13, ABLIM2, CD109, ANKS1B, MLXIP, MYEOV, DNAH6, ABCA3, MICAL3, CYRIB, THSD7A, CTNND2, ACTN4, RYR3, DNAJC1, COL5A2, SLC2A14, ANGPT4, FMN2, PHF12, UBR3, F2R, ERCC6L2, EIF4A2, OPTN, ACTR10, TIAM2, CSNK2A1, ZNF343, PRMT8, VAT1L, CSMD3, ATAD2B, CDH12, FANCA, HPSE2, BRCA1, TADA2B, RERE, DOCK7, DMXL1, CTNNA3, CNTNAP2, SLC5A9, CLK4, SLC43A2, GRID2, ZNF462, GTPBP10, POU6F2, PRR16, ZNF569, RCOR1, WDR72, CHD2, CSMD1, CLPB, SMIM14, KLK4, IFT122, SSH2, SORCS3, GTF2H1, TAF4, NAT10, GPR146, AGBL4, ZMYM2, DNAJC11, SPON2, CDH13, TTC28, CNTNAP4, PLIN2, CATSPERE, PTCD2, UNCX, FRMD4A, ZNF133, FUT8, PDZD2, SNAP91, ITGBL1, NXPH1, RBM47, CDK19, DTNA, DSCAM, PARD3, LNPEP, CNTN5, HCFC2, PLEKHM2, EPHA5, GMDS, DDX43, NALF1, NRXN1, POM121C, OR13A1, GALNT13, MED27, SPIDR, MYO16, SV2C, AKNAD1, HARBI1, IQSEC3, FHIT, SAE1, CDH8, GADL1, KDM5B, VWF, GOLGA4, LRMDA, OPCML, THADA, PPP1R9A, RC3H2, AUTS2, CTBP2, ARID1B, MACROD2
